Paper: PMC11675622
Source: Rummagene, which extracts columns of genes from supplementary tables. Genes are given as human symbols even where the study used another organism, and not in the table's order.

Column: genes-15-01535.nxml-Table_1-Gene
Genes (8): PTK2, ACE, CKM, COMT, MSTN, ACTN3, HIF1A, TNC

Column: genes-15-01535.nxml-Table_3-Gene
Genes (9): MSTN, ACTN3, CKM, TNC, COMT, ACE, PTK2, HIF1A, AGT
